Paper: PMC13796633
Gene lists read by software from the paper's tables and supplementary files (Rummagene). Names were converted to human gene symbols, whatever the organism studied; row order is not kept.

Column: 262_2026_4529_MOESM2_ESM.pdf-3-INHBA
Genes (9): SIGLEC5, SULF1, LUM, CCN4, TNFAIP6, ACOD1, KLRD1, MMP12, PRF1

Column: 262_2026_4529_MOESM2_ESM.pdf-3-RNASE2
Genes (10): ATP10A, LAIR2, CCL24, COL6A5, RGS18, MS4A3, CEACAM21, P2RY13, FYB1, TMIGD3

Column: 262_2026_4529_MOESM2_ESM.pdf-3-FPR2
Genes (10): MMP8, COL15A1, CLEC12A, KLRC4, MMP1, CXCL5, CEACAM4, CR1, MRC1, ADGRE3

Column: 262_2026_4529_MOESM2_ESM.pdf-3-GJA5
Genes (10): ANKRD1, PVR, HAVCR2, DLC1, LILRA2, QRSL1, TBX5, FGF5, SUSD2, ITGA4

Column: 262_2026_4529_MOESM2_ESM.pdf-3-DAZL
Genes (10): OLR1, IL11, RNASE3, LY86, SIRPB1, THY1, CD300E, CD69, THBS1, NCR1

Column: 262_2026_4529_MOESM2_ESM.pdf-3-LETM2
Genes (10): CD93, STX11, CD80, HMOX1, OPN3, MNDA, LILRB1, MAPK1IP1L, CD300LB, RNASE6

Column: 262_2026_4529_MOESM2_ESM.pdf-3-RGL4
Genes (9): CAPZA2, TRPA1, CD68, CYBB, FCN1, SRP72, SP140, C5AR1, KATNBL1
